Paper: PMC8127212
Gene lists read by software from the paper's tables and supplementary files (Rummagene). Names were converted to human gene symbols, whatever the organism studied; row order is not kept.

Column: 12967_2021_Article_2806.nxml--GeneSymbol
Caption: data in the TCGA database, 345 significantly differentially expressed immune genes were identified (Fig. **1**)  Fourteen genes screened out by multi-factor Cox modelCoefCXCL3CTSGAENRNASE3CCL15CCL21FAM19A4RNASE2IGHD2-15CMA1PLAURNMBTNFSF18TRAJ19
Genes (12): AEN, PLAUR, RNASE2, NMB, CMA1, CTSG, CXCL3, CCL21, TAFA4, TNFSF18, RNASE3, CCL15
